Paper: PMC11592797
Source: Rummagene, which extracts columns of genes from supplementary tables. Genes are given as human symbols even where the study used another organism, and not in the table's order.

Column: cells-13-01891.nxml-Table_1-Unnamed_0
Genes (22): ANPEP CD19 CD2 CD22 CD24 CD33 CD34 CD38 CD52 CD58 CD81 CD9 CD99 CEACAM6 CSPG4 FUT4 IL3RA KIT MME NRP1 NT5E PTPRC

Column: cells-13-01891.nxml-Table_2-Marker
Genes (11): CD19 CD24 CD34 CD38 CD52 CD81 CD9 CD99 CSPG4 MME PTPRC

Column: cells-13-01891.nxml-Table_3-Unnamed_0
Genes (18): ANPEP CD19 CD2 CD22 CD24 CD33 CD34 CD38 CD52 CD58 CD81 CD9 CD99 CSPG4 FUT4 IL3RA MME PTPRC
